Paper: PMC6535231
Gene lists read by software from the paper's tables and supplementary files (Rummagene). Names were converted to human gene symbols, whatever the organism studied; row order is not kept.

Column: v1.xml-Table_2-Overlapping_ASD_and_SCZ_genes_by_WES
Genes (16): ARID1B, ASH1L, AXL, BIRC6, CD163L1, CUL3, KMT2C, MYH10, MYT1L, NRXN1, POGZ, PTPRM, RELN, SCN2A, SHANK3, SYNGAP1
